Paper: PMC5333373
Source: Rummagene, which extracts columns of genes from supplementary tables. Genes are given as human symbols even where the study used another organism, and not in the table's order.

Column: ncomms14519-s4.xlsx-Suppl_Data3-Supplementary_Data_3_Detailed_results_of_enrichment_analyses_of_sQTL_SNPs_among_binding_sites_for_65_TF
Caption: Supplementary Data 3Detailed result of enrichment analyses of SQTL SNPs among binding sites for 6S TF
Genes (66): FOS ZNF143 NFKB1 RBBP5 TAF1 EGR1 ARID3A PML E2F6 REST RCOR1 PAX5 FOXA2 MAFF USF1 SIN3A SP1 CHD1 CEBPB FOXM1 MAZ TF TCF7L2 GABPB1 TEAD4 TBP TBL1XR1 NFIC MAFK FOSL2 POU2F2 STAT3 ATF2 TRIM28 FOXP2 BHLHE40 RFX5 EBF1 YY1 EP300 MYC NR3C1 CTCF EZH2 ZBTB7A HDAC2 POLR2A MAX CHD2 E2F1 RUNX3 JUND MXI1 PHF8 RAD21 ZNF263 GATA2 SPI1 ELF1 TFAP2C GATA3 FOXA1 JUN GATA1 SMC3 TCF12

Column: ncomms14519-s2.xlsx-Suppl_Data1-Unnamed_12
Caption: Supplementary Data 1Full list of 8,966 sQTL SNPs with annotation
Genes (1284): RASAL1 ARHGEF10L SIRAL1 SLCO1A2 TSPAN17 ZFYVE27 RUNDC3A MLF1 LRRK2 FXN TAS2R14 LYRM1 TNRC6B TUBGCP5 IGSF11 SMIM8 MPHOSPH8 HSD17B4 PFKP SIPA1L2 ELP3 PTPRZ1 BBX TMEM18 PGS1 SPAG16 KANSL2 AKAP7 ERCC1 FBXL4 IPO11 TCEA3 CFAP44 SNCA ABCA10 RPS23 CIAO2B SLC17A5 MFN2 PSMD13 AKAP11 AP2S1 GUCY1A2 WDR36 TFB1M MTMR12 POLI SASH1 GLCCI1 L3MBTL4 NDUFA12 FRS2 DDAH1 BUD23 TAP2 PRDX6 STX2 MX1 EPB41L1 TRIM37 INVS DLG1 CCDC148 ENTPD1 RRP8 IFT80 WSB2 COPB2 ODF2L MARCHF1 YWHAE LIPA FXYD1 CLIP2 C2CD2L GRIK2 TPRKB TXNDC15 RNH1 PRKAG1 MAP2K4 HADHB SLC35G2 COX16 DNTTIP2 TGS1 CAMTA1 CAMSAP1 INO80B TXNL4A RACGAP1 TPST1 HNRNPA1L2 GALNT2 COL6A1 BBS9 IFT172 VPS53 PTPRN GAK SLC6A7 ANKRD26 EVI5L ASS1 NAP1L4 DCAF17 PRKD3 CTSF MYCBP2 HERC6 ATP6V0E2 CNTNAP3 SNRPB2 PAK5 FEZ2 FAM167A RBM23 CRCP LMO3 OPA1 MGMT ACAA1 BLTP2 FAM171B ALDH3A2 SUMF1 CAPS2 FRYL MKLN1 ORC5 PSD3 DIDO1 MRPS34 CYRIA GDAP1 LGMN PPHLN1 LRPPRC PEX5 SMAP2 ATP5PO SPEF2 MRE11 NAV3 OTUD3 IFI44L VWA8 OAT APBB2 PKIA PLSCR4 DNAJC21 GNAL GALK2 GATD1 KTN1 AKAP13 PLEKHB2 IGSF8 DROSHA ATIC LGALS8 TRAPPC6B CDYL2 RNF185 CNNM1 SKIC8 BOD1L1 ZBTB24 EI24 EIF4G2 ECI2 CEPT1 PPIL3 LARS2 ELP1 SUPT3H NDUFAF2 PIK3R4 ABCA8 ATP9B BORCS7 ZNF121 HSPA8 TIAM2 SLC25A16 TOMM7 CSGALNACT1 USP45 TNIP1 PLTP ASXL3 ZNF124 MYO6 PLEKHB1 ASRGL1 SERINC1 DERL1 SLC38A10 LENG8 AKAP9 FDPS STARD7 USP33 CPNE3 MTNAP1 TRPM7 ULK4 RBFOX1 MRPS10 FOLH1 PDK1 HS6ST3 CDH9 ZNF134 MYL6B FAM13C PTK2B HNRNPK GNPTAB MICAL2 CCT7 TMEM141 SUN1 ATP1A2 ABCA5 PMF1 CERCAM DZIP3 NSMCE1 SF3B3 ACAD11 OPTN CEP290 TCP11L1 EXT2 UNC13C SCRN2 INPP4A UQCRH BCAS1 RPGRIP1L PLEKHH1 CDC37 GFM1 DCXR GALNT13 TNK2 MIPOL1 DST PSMG4 TBC1D4 BAG6 TPD52L1 C3orf18 IGF2R TCAIM NBN EMC1 NCAM2 ZNF519 RIOK3 RWDD3 CEP57 KDM5B COMMD6 VILL SYT1 HTT ACSL3 CYFIP2 RRBP1 SLCO1C1 TTC5 ALDH6A1 CDK17 FNDC4 EPB41L5 ZNF276 PI4KA APPL2 TBC1D32 ACAD9 SP4 ZFYVE19 USP4 COQ9 ROBO2 SLC4A10 SLC23A2 MRPL39 RAB5B PTPRN2 TMEM144 SH3GL2 GRAMD2B AVPI1 MLH3 NAA20 CEP20 LGALS1 LEMD2 NT5C3B MRO BPHL ANKRD37 EIF3M RPS6KC1 SHPRH ILK HPS1 ZNF428 RPAP2 RASSF4 JAK2 RSRC2 ANK1 CBS HECTD2 IP6K1 SLC39A8 ORC4 SDHA CSDE1 MBP HIBADH PXMP2 DMAC1 CAST MGST3 CDC123 COX6C ATP5F1C NBAS NDUFAF6 ZNF83 KDSR APBB1 GLB1 NUP42 TAGLN3 MICU2 YEATS4 FBXL5 BTN2A1 CRYL1 SCLT1 UNC13A WASHC3 PACRGL UTP18 ZNF493 XPO5 TMTC4 PPWD1 MRPL36 SNX16 WDSUB1 IFT122 RXFP1 IRAG1 HLA-C ACVR1C CCNT2 ZNF37A MAST1 PRKAR1B ACTR1A FAM32A CADM4 NQO1 EIF2AK4 MCTP1 ELAC2 CDK20 TEK FGD4 AHI1 CCSAP NECAB2 TCTN3 VPS18 KCNK1 ETFRF1 SAT2 PDE7B PHLDA3 ZBBX EXOC7 LPXN THADA ANKRD36B CDS1 TARS3 ATG10 CUEDC2 SF3A1 STAT1 MAP3K9 TLR4 KDM7A HYOU1 CNTNAP2 DSTN LARP1B CDADC1 SYT9 RUNDC3B PTPRB ZNF429 HINT1 IFNAR1 DTNA RSAD1 KLHL5 SMAD5 ZNF713 MACF1 NEK1 COA8 SAV1 APBA2 DMXL1 LINS1 IFT88 ELF2 RPL21 DNAJC12 SCYL2 PTPRD TBC1D1 SMARCA2 DYNC2H1 P2RX7 HLTF HLA-DPA1 IFI27 CALM3 RSU1 INPP5B SLC25A32 GPR155 ARHGAP35 GSDME CHD6 PIGN RGP1 BCO2 CYB5A ZNF706 EDEM3 GCFC2 HPCAL4 SFXN5 GRM3 SLC38A9 SIRAL2 ALKBH3 ZNF75A MAN2A1 CRYM NCOA7 LRRC4C CCDC57 GUCY1A1 FGGY DEF8 NMRK1 GOLIM4 INTS8 CACNA1D NDUFS5 ZBTB1 FAM149B1 FAM47E OGFR NUP133 RNF8 RMDN2 GABBR2 FARS2 SKAP2 DHX38 ATE1 CGGBP1 MTURN RNASEK UGP2 SNRNP200 LSG1 ZNF680 NCS1 STARD3NL PREX1 ZNF211 ACOT8 NAP1L1 RNF216 OTUD7A URB1 KHDRBS2 ITCH ULK3 MAPKBP1 SFSWAP CD46 PHYH SIRT3 ADGRB2 METTL2B EPHA4 ALG14 TOR1AIP1 DCUN1D4 ASB8 TMOD3 DBT CUTA RRP15 FKBP15 KIF3A TIMM44 CNN2 ENTPD6 MYO1D WAC BARD1 ERBIN MFF RAPGEF6 POC1B CAMK2D BTBD8 STX8 TRIM9 ZDHHC21 TATDN1 COG7 APLP2 DIS3L OSCP1 CLSTN3 CFAP126 JAKMIP2 CHMP4A SH3YL1 TMEM129 FARSB NUP98 ANK2 SLC11A2 NDUFA10 ASPH TRIB2 INTS10 OTUD6B MGAT5 CMC2 WDR91 CDKL2 NBL1 ABR CTNND2 NDUFB2 IMPA1 TBCE ST6GALNAC6 CCNG1 RASAL2 GM2A RAB3GAP1 WDR45B METTL13 DNAJC24 CDC42SE1 B3GLCT PGM2 MIOS PDHX WDR17 KIFC2 AP3B1 SETD4 VEZT METAP1 NTAQ1 ZNF302 CYSTM1 FOXJ3 NFU1 PPM1A VPS4B GRB10 ARL6IP4 MKKS CPLANE1 TMEM263 SAMD12 ACTR3B CHLSN BDH1 SLC2A13 NALCN FLYWCH1 GATC ARL16 TRIO PLXDC2 SCAPER MPI MALT1 RASSF2 SLC15A2 SORBS1 LMBRD1 RAB31 PLOD1 LRRC27 SMIM43 UNC5D SCRN3 C6orf89 SNX7 DRC8 OAZ1 PCNT SNRPC SLC1A2 CNDP1 XPO1 C1orf174 PSMF1 WDR73 NEBL SEMA3B ISOC2 ZNF365 NDUFA3 ETFA CCNB1IP1 ASCC3 ZRANB3 COP1 PHYHIP MRPL11 EXOC3 EXOC6B EARS2 MAP2K5 ANKAR ATP5PF TMEM14A ITPR2 BEND5 ANAPC4 ARB2A MLIP PTPN5 CFL1 TFDP2 ADGRB3 POC5 TNFRSF21 ZNF880 ZNF155 CYP4V2 MAPT ZNF25 BABAM1 AAK1 NQO2 TWSG1 NKAIN4 NDUFB1 COMMD7 SLC39A12 PTK2 FEZ1 MEIS3 MICU3 ERO1B CALN1 GSKIP ITM2C ELP2 NEK4 CDC42BPA PCM1 KPNA3 TTYH2 NAPRT VPS50 CTNNA2 UBA6 CDH13 NPHP3 FNIP2 EXTL3 CCDC32 BFAR FAM204A BRD3OS SLC44A3 LRRC7 ABCG2 SLC66A2 UGGT2 ARHGEF12 BRWD1 CUL3 SRA1 EFNA1 LARS1 BLTP1 DAGLA C4orf33 RHOT2 CEP70 MTUS1 COG6 PWP2 SIDT2 IFI44 GIPC1 CDK10 NFS1 GSTO1 ALKBH2 MRPL55 MRPL21 UNC50 PAG1 BLTP3B INPP1 PPIG CCDC91 ZNF91 HIPK2 OBSL1 HLA-B NSUN2 GAPVD1 ADD2 METTL25 NIPAL2 LMF1 CADM3 RAB11FIP3 GMCL1 ACO2 C9orf78 ZNF326 OPALIN RARS2 HAUS2 FANCL MTERF4 KAT8 FLRT3 ABHD12 MON2 NDUFV3 ACTR8 ETNK1 UROS MTSS2 CFAP97 PIBF1 ARL14EP JAK1 DPY19L3 MYSM1 DMAC2 UBAP2 IFI27L1 TMEM232 CCDC25 FLOT1 CWC27 POLN ADAM17 ABAT COA1 MTAP EXOSC9 ATG4C ATP8A1 XKR9 EBNA1BP2 MCF2L2 AUH ASAP1 CARS2 HPCAL1 TRAK1 ASB3 ZDHHC4 SETDB2 ITGB3BP RARS1 SMAP1 LRP1B GTF2A1 SLC9D1 SCAND1 TBC1D23 THRB MT1G MTX1 NUDT2 ATXN1 CHGB IQGAP1 TAF6 MEGF10 MAP2 CYRIB MAPK10 CYP46A1 METTL4 TJP1 BCL2L13 PLAAT1 TM9SF3 RGS7 PSAP SDCCAG8 CCDC7 PRDM2 GFAP USP8 TRPT1 IBTK HHATL CCM2 ANLN LPCAT4 ITGAV DIMT1 GORASP1 SNAP47 TANGO2 ZNF544 COPS3 FAM107B C9orf72 DENND3 ZNF283 GSK3B AIP CERS5 CSTPP1 GNG2 TCP11L2 MRPL32 TIMM21 TNNT2 MMAB ARFGAP3 C2orf76 ZFAND2B CNTN5 CLPTM1L BIVM E2F4 YIF1A LPIN1 LRRC57 KLHL24 SORCS1 EPDR1 CWF19L1 ARMC10 CAB39L PPP1R12B MTCL3 IVD CACNA2D3 TBL1XR1 CDC16 CREBBP NME2 HMGN4 ZNF184 FDFT1 B3GAT3 PPA2 NAT10 GOLT1B PSPH CHST10 USP34 ZDHHC13 FBXO10 U2SURP CNR1 CTSZ HID1 OSBPL9 POFUT3 SRP9 SPTB GULP1 SNRPD2 LRRC40 COG1 OCIAD2 UQCRQ ZBTB38 B3GAT1 THRAP3 MAP4K5 MMS19 CNOT2 SS18 RBAK SLC16A9 URGCP CARS1 MSH3 NRCAM ATP8B4 GLRB OXR1 HAGH YPEL5 RPE SENP6 CAT MRNIP RYR3 CHD1L VHL ACER3 CXXC5 SCG3 CLCN3 ELP5 NISCH MAPK4 PVR CLOCK CDC42 FXR1 OLIG2 MICAL3 SFR1 PATJ INTS1 SPOCK1 MCF2L NMD3 P4HTM C2orf80 TOP2B SMIM11 DZIP1 SIPA1L1 PIGP HEATR1 SUSD4 TSPAN13 ASAP2 GPD1L FECH DRC4 SH3BGR GPR162 WDR48 AACS NTPCR TPK1 PRODH STAU1 PRKCB DPY19L2 HBS1L BAZ2B CACNA2D1 ZNF664 FOXP1 CAMK2N1 ADD3 M6PR SAP30BP PARM1 SFXN4 EEF1AKMT1 DELE1 PTPRA ADAM22 GPATCH2L PPIL2 RPS9 PSMG1 U2AF1L4 GTF2E1 ARHGEF3 ZNF875 THUMPD3 ADCY2 DTNBP1 TDRD9 PLEKHA1 ZNF337 AKR1E2 AMN1 SCARA3 ZNF638 R3HCC1L SCAMP1 NECAB1 TBC1D22A PUS7L FYN SGSM3 L2HGDH HELQ WSB1 LMO7 TAMM41 MED10 GPBP1 ANTKMT ZC3H13 ZNF708 TRAPPC9 CDKAL1 HMGN3 FN3KRP NFIB LARP7 KANSL1 RIMS2 CEP192 BMERB1 SIRT5 CCDC14 SPATA7 DGCR6 MRAS PIGX RIDA CNOT6 SLC1A3 FAT3 ATP5MK NSUN6 TMEM135 TRIP12 HDAC1 PTPA TRIT1 MRPL35 GABARAPL1 PAK1 CAPN2 DPYD SLC39A13 TMED4 METTL3 TXNRD1 SERAC1 EVI5 PADI2 UBAP1 PNPLA6 SNAP91 ASAH1 TTC17 TBCK ATP13A2 COMMD10 NIPSNAP3A SEC14L1 DPF2 SYTL2 KHDRBS3 MFAP3 AVL9 DYNLT2B PEPD DDX41 UBE3B TMEM9B FER TENT2 PDCD2 NAB1 APIP DENND5A CNTNAP4 CCPG1 FAM76A CRELD2 PFKL MRPS17 IFT38 RERG RNF169 TMEM175 VAPB ATG16L1 BICDL1 NAE1 FAM221A CLCC1 TTC13 XAB2 MIA3 TAOK1 IDH3A MARCHF6 ZFYVE16 DHRS4L2 ZNF614 TARBP1 FCHO2 EEF1AKMT2 MAEA ELMO1 CHMP2A ITGB1BP1 TMEM132A SERGEF ARHGEF37 MAD1L1 HLA-A RAB8B TOR3A PES1 ARAP2 RER1 CGNL1 LRRN3 OMA1 IQCB1 HDHD5 ENC1 RNF144A CCDC66 RAPGEF3 AQR ABI1 CLIP4 TTLL5 CCDC171 LARGE1 CABIN1 ERC1 KIF1C ATRNL1 DBNL CAMLG TAF1B INTS4 GTF3A TMEM94 CEP164 TRIM2 ICA1L L3HYPDH VPS8 SANBR UBXN2A CDK5RAP1 GUF1 PRPF18 ST3GAL6 ZNF415 NAPG ACADM TSGA10 TCAF1 PARP8 ACOX3 ZNF791 KYAT3 IL17RB RPUSD4 CADPS GIGYF2 RBL2 ABCF3 DUSP14 YWHAB CBR4 SENP7 DCK RAP1GDS1 TATDN3 VRK1 RGS14 ARL4A KBTBD3 PITRM1 ADGRF5 SLC4A4 DEAF1 AMACR SLC36A1 ME1 SPG7 REV3L MAN2C1 PNPLA8 OS9 TRMT61B ACSL6 MCAM STMN4 WASHC4 AP4B1 PDE1C GABPB2 LRFN5 BRD2 CIAO3 SCFD1 TCFL5 RNF157 SDF4 GALNT18 TM2D2 IGSF21 NGLY1 BTRC LPAR1 FAM228A NUP93 MTX2 STK4 FAM185A SNTG1 DUSP22 ZNF484 N4BP2L2 DNER TMEM176B COLGALT2 ADAM15 GRK4 ESYT1 MAGI3 RBM26 TRPS1 ERMARD POLR2I COX14 WBP2 FASTKD4 ATP5MJ INTS11 RECQL HMGCLL1 FBXO7 ABCD3 FMN2 MAN1C1 CPLX2 TFPT SNX19 KIZ STK39 ADGRV1 PRDM5 SGCE PXDC1 DIRAS2 ELOB HDHD2 NMRAL1 PCGF3 PANX1 ABHD17B MRS2 ILRUN MYBPC1 SEC22C SNRPN SLC25A26 ERLEC1 NCALD CHD9
